Source: Rummagene, which extracts columns of genes from supplementary tables. Genes are given as human symbols even where the study used another organism, and not in the table's order.

Genes (23): CCDC159, SPATA6, CFAP52, SPATC1L, TENT5C, TSGA10, ACTRT1, ODF2, ODF1, SEPTIN12, PMFBP1, ARRDC5, SPATA20, CNTLN, SUN5, PRSS21, CCDC188, CFAP263, CEP250, BRDT, BAG5, CEP112, OAZ3
Column: 10815_2025_Article_3769.nxml-Table_1-Abbreviation; 10815_2025_Article_3769.nxml-Table_3-Protein

Genes (5): HOOK1, ARL3, CNTROB, DNAH6, IFT88
Column: 10815_2025_Article_3769.nxml-Table_2-Abbreviation

Genes (11): SEPTIN12, SUN5, CFAP52, SPATA20, CEP112, PMFBP1, CEP250, SPATC1L, TSGA10, ACTRT1, CCDC188
Column: 10815_2025_Article_3769.nxml-Table_4-Protein

Genes (16): SDCCAG8, CCP110, SPATC1, CETN1, CEP78, SEPTIN2, WDR90, POC1B, CETN2, CEP135, CEP128, FAM161A, SPAG4, CEP44, POC5, CCDC15
Column: 10815_2025_Article_3769.nxml-Table_5-Abbreviation

Genes (7): CEP78, WDR90, SDCCAG8, POC1B, CEP44, SPAG4, CEP128
Column: 10815_2025_Article_3769.nxml-Table_5-Aliases

Paper: PMC12901780
